Source: Rummagene, which extracts columns of genes from supplementary tables. Genes are given as human symbols even where the study used another organism, and not in the table's order.

Genes (83): ABCB1, ABCC8, ACE, ADH1C, AKT1, APOE, APP, ATF6, BDNF, BTG1, CADM1, CCL2, CCL5, CD14, CDKN2A, CP, CXCL12, CXCL8, CXCR4, CYP17A1, CYP1A1, DRD2, E2F1, FAS, GAD1, GAD2, GCH1, GH1, GPX1, GSTM1, HFE, HGF, HMOX1, HNF1A, HNF4A, HP, IDE, IFNG, IGF1, IL1B, IL6, INS, KCNJ2, KIF11, MAOB, MBNL1, MMP16, MT-ND1, MTHFR, NAT2, NCAM2, NFKB1, NOS2, NPPB, NQO1, OLFM4, OPRM1, PARP1, PCDH18, PDX1, PINK1, PON1, PPARG, PPARGC1A, PTGS2, RBMS3, SEMA6A, SERPINB1, SLC18A2, SLC2A4, SOD1, SOD2, SORBS1, TBC1D22A, TCF7L2, TF, TGM2, TH, TNF, TP53, TSC2, UCHL1, VDR
Column: pone.0109042.s002.doc-0-Gene_Symbol
Caption: merged network revealed a cluster consisting of 53 shared genes between PD and T2DM (**Table S1**)  PD and T2DM shared cluster of genes. 84 shared genes between PD and T2DM and the corresponding databases from which each gene was collected. (DOC)  Click here for additional data file

Genes (84): ABCB1, ABCC8, ACE, ADH1C, AKT1, APOE, APP, ATF6, BDNF, BTG1, CADM1, CCL2, CCL5, CD14, CDKN2A, CP, CXCL12, CXCL8, CXCR4, CYP17A1, CYP1A1, DRD2, E2F1, FAS, GAD1, GAD2, GCH1, GH1, GPX1, GSTM1, HFE, HGF, HMOX1, HNF1A, HNF4A, HP, IDE, IFNG, IGF1, IGF2, IL1B, IL6, INS, KCNJ2, KIF11, MAOB, MBNL1, MMP16, MT-ND1, MTHFR, NAT2, NCAM2, NFKB1, NOS2, NPPB, NQO1, OLFM4, OPRM1, PARP1, PCDH18, PDX1, PINK1, PON1, PPARG, PPARGC1A, PTGS2, RBMS3, SEMA6A, SERPINB1, SLC18A2, SLC2A4, SOD1, SOD2, SORBS1, TBC1D22A, TCF7L2, TF, TGM2, TH, TNF, TP53, TSC2, UCHL1, VDR
Column: pone.0109042.s004.doc-0-Gene
Caption: associated with T2DM and its KEGG associated pathway. RWR score-based genes are listed in **Table S3**  RWR-based scores for each prioritization within the functional linkage network. Score PD-T2DM is the score for the disease prioritization, p1 is insulin signaling pathway, p2 is nitric oxide biosynthesis, p3 is glucose metabolism, p4 is inflammation, p5 is lipid metabolism and c is the cumulative score.(DOC)  Click here for additional data file

Paper: PMC4184821
